Gene lists read by software from the paper's tables and supplementary files (Rummagene). Names were converted to human gene symbols, whatever the organism studied; row order is not kept.

Genes (10): COL3A1 LARP6 DNMT3A DNMT1 FOXO3 COL1A2 GAPDH DNMT3B COL1A1 CCN2
Column: 12263_2024_758_MOESM1_ESM.docx-0-Gene

Paper: PMC11520065
